Paper: PMC8260957
Source: Rummagene, which extracts columns of genes from supplementary tables. Genes are given as human symbols even where the study used another organism, and not in the table's order.

Column: mmc1.docx-4-1st_antibody_for
Genes (8): CD81, CDH5, CLIC4, CLIC1, MMP14, CD9, CLIC2, MMP2
